Paper: PMC10013172
Source: Rummagene, which extracts columns of genes from supplementary tables. Genes are given as human symbols even where the study used another organism, and not in the table's order.

Column: v1.xml-Table_1-Gene
Genes (20): STRN3, PPP2R1B, PPP2R5A, PPP2R5D, PPP2R5E, PTPA, PPP2R2C, PPP2R2A, STRN, PPP2R5B, PPP2R3C, PPP2R3A, STRN4, PPP2R2B, PPP2CB, PPP2R5C, PPP2CA, PPP2R2D, PPP2R3B, PPP2R1A
